Paper: PMC13555960
Source: Rummagene, which extracts columns of genes from supplementary tables. Genes are given as human symbols even where the study used another organism, and not in the table's order.

Column: 13058_2026_2335_MOESM1_ESM.xlsx-TCGA-Differential_expression_analysis_of_E3_ubiquitin_ligase-associated_CDGs_based_on_the_TCGA_database
Genes (30): ANAPC1, ANAPC11, ANAPC4, ARIH1, AURKA, AURKB, BIRC5, CDC6, CDT1, CENATAC, CHEK1, COPS2, DTL, ETF1, FBXO5, H2BC11, H2BC4, H2BC6, MYC, PCNA, PSMB3, PSMC4, PSMD3, RAD51, RPL12, RPS13, RPS20, RPS27A, RRM2, UBR4

Column: 13058_2026_2335_MOESM1_ESM.xlsx-GSE162228-Differential_expression_analysis_of_E3_ubiquitin_ligase-associated_CDGs_based_on_the_GEO_dataset_GSE162228
Genes (33): ANAPC2, AURKA, AURKB, BIRC5, CDC27, CDC6, CDC73, CDT1, CHEK1, COPS5, DTL, FBXO5, LRR1, MYC, PCNA, PSMA1, PSMA3, PSMA4, PSMA5, PSMA7, PSMB2, PSMB3, PSMB4, PSMB5, PSMC2, PSMD1, PSMD11, PSMD12, PSMD14, PSMD7, RBX1, RRM2, SEC13

Column: 13058_2026_2335_MOESM1_ESM.xlsx-Intersection_Genes-E3_ubiquitin_ligase-associated_CDGs_derived_from_the_intersection_of_TCGA_and_GEO_GSE162228
Genes (12): AURKA, AURKB, BIRC5, CDC6, CDT1, CHEK1, DTL, FBXO5, MYC, PCNA, PSMB3, RRM2

Column: 13058_2026_2335_MOESM2_ESM.xlsx-depmap-573_candidate_genes_with_CERES_scores_less_than_1_in_at_least_80_of_the_cell_lines_in_the_DepMap_database
Genes (573): AARS1, ABCB7, ABCE1, ACTL6A, ACTR10, AFG3L2, ALG11, ALYREF, ANAPC1, ANAPC10, ANAPC11, ANAPC2, ANAPC4, ANAPC5, ANKLE2, AQR, ARCN1, ARIH1, ARL2, ATP1A1, ATP2A2, ATP6V0B, ATP6V0C, ATP6V0D1, ATP6V1A, ATP6V1E1, ATR, AURKA, AURKB, BANF1, BCAS2, BIRC5, BRF1, BRF2, BUB3, BUD23, BUD31, BYSL, CAPZB, CARS1, CCNA2, CCNK, CCT2, CCT3, CCT4, CCT5, CCT6A, CCT7, CCT8, CDC123, CDC16, CDC20, CDC23, CDC27, CDC37, CDC45, CDC5L, CDC6, CDC7, CDC73, CDCA8, CDK1, CDK7, CDK9, CDT1, CENATAC, CENPK, CENPN, CENPW, CFAP298, CHAF1B, CHEK1, CHMP2A, CHMP6, CIAO3, CKAP5, CLNS1A, CLP1, CLTC, CNOT3, COPA, COPB1, COPB2, COPS2, COPS5, COPS6, COPZ1, CPSF2, CPSF3, CPSF4, CRCP, CRNKL1, CSE1L, CTCF, CTDP1, CWC22, DAD1, DARS1, DBR1, DDB1, DDX10, DDX18, DDX20, DDX41, DDX47, DDX49, DDX54, DDX56, DHDDS, DHX15, DHX16, DHX37, DHX8, DHX9, DIMT1, DNAJC17, DNM2, DONSON, DTL, DTYMK, DUT, DYNC1H1, DYNC1I2, DYNLRB1, ECD, EEF2, EFTUD2, EIF1AD, EIF1AX, EIF2B2, EIF2B3, EIF2B4, EIF2B5, EIF2S1, EIF2S2, EIF2S3, EIF3A, EIF3B, EIF3D, EIF3F, EIF3G, EIF3I, EIF4A3, EIF4E, EIF5, EIF6, EPRS1, ERCC3, ERH, ESPL1, ETF1, FARSB, FAU, FBXO5, GARS1, GEMIN5, GINS1, GINS2, GINS4, GNL2, GNL3, GPN1, GPN2, GRPEL1, GSPT1, GTF2B, GTF2E1, GTF2E2, GTPBP4, H2AC15, H2BC11, H2BC4, H2BC6, HARS1, HAUS1, HAUS5, HAUS6, HAUS7, HCFC1, HEATR1, HINFP, HMGCS1, HNRNPK, HNRNPL, HSPA9, HSPD1, HSPE1, IARS1, IGBP1, IK, INTS11, INTS3, INTS8, INTS9, ISCU, KANSL3, KARS1, KAT8, KIF11, KIF23, KIN, KPNB1, LARS1, LRR1, LSM2, LSM3, LSM4, LSM5, LSM7, LSM8, LTO1, LUC7L3, MAD2L1, MAK16, MARS1, MAT2A, MCM2, MCM3AP, MCM4, MCM5, MCM7, MDN1, MED11, MED14, MED20, MED22, MED28, MED30, MED31, MED4, MED6, MFAP1, MMS22L, MTBP, MTREX, MYC, MZT1, NAA50, NACA, NAPA, NARS1, NCAPD2, NCAPG, NCAPH, NCBP1, NCBP2, NDC80, NEDD1, NEDD8, NFS1, NIFK, NIP7, NOP16, NOP58, NPLOC4, NRDE2, NRF1, NSA2, NSF, NSL1, NUDT21, NUF2, NUP133, NUP155, NUP160, NUP214, NUP85, NUP88, NUP93, NUS1, NUTF2, NVL, NXF1, OGT, ORC6, PABPN1, PAFAH1B1, PAM16, PCBP1, PCID2, PCNA, PDRG1, PFDN2, PFDN6, PHB1, PHB2, PHF5A, PLK1, PMPCB, POLA2, POLD1, POLD2, POLD3, POLE, POLE2, POLR1A, POLR1B, POLR1C, POLR1F, POLR2B, POLR2C, POLR2D, POLR2E, POLR2F, POLR2G, POLR2H, POLR2I, POLR2L, POLR3A, POLR3B, POLR3F, POLR3H, POP5, PPIL2, PPP1R10, PPWD1, PREB, PRELID1, PRELID3B, PRIM1, PRPF19, PRPF31, PRPF38A, PRPF38B, PRPF4, PRPF6, PRPF8, PSMA1, PSMA2, PSMA3, PSMA4, PSMA5, PSMA6, PSMA7, PSMB1, PSMB2, PSMB3, PSMB4, PSMB5, PSMB6, PSMB7, PSMC1, PSMC2, PSMC3, PSMC4, PSMC5, PSMC6, PSMD1, PSMD11, PSMD12, PSMD14, PSMD2, PSMD3, PSMD4, PSMD6, PSMD7, PUF60, QARS1, RABGGTB, RACGAP1, RACK1, RAD21, RAD51, RAE1, RAN, RANGAP1, RBM14, RBM17, RBM22, RBM25, RBM39, RBMX, RBX1, RCC1, RFC2, RFC3, RFC5, RNGTT, RNPC3, RPA1, RPA2, RPA3, RPAIN, RPAP1, RPL10A, RPL11, RPL12, RPL13, RPL14, RPL17, RPL18, RPL18A, RPL19, RPL23, RPL24, RPL26, RPL27, RPL27A, RPL3, RPL30, RPL31, RPL32, RPL35, RPL36, RPL37, RPL37A, RPL38, RPL4, RPL5, RPL7, RPL7A, RPL8, RPLP0, RPLP1, RPLP2, RPS11, RPS12, RPS13, RPS14, RPS15, RPS15A, RPS16, RPS18, RPS19, RPS20, RPS21, RPS23, RPS24, RPS27A, RPS29, RPS3, RPS4X, RPS5, RPS6, RPS7, RPS8, RPS9, RRM1, RRM2, RSL1D1, RTF2, RUVBL1, RUVBL2, SACM1L, SAP30BP, SARS1, SART3, SBDS, SBNO1, SCFD1, SDE2, SEC13, SEC61A1, SEC61G, SF1, SF3A1, SF3A2, SF3A3, SF3B1, SF3B2, SF3B3, SF3B4, SF3B5, SF3B6, SFPQ, SKP1, SLU7, SMC1A, SMC2, SMC4, SMU1, SNAPC1, SNAPC2, SNAPC4, SNRNP200, SNRNP25, SNRNP35, SNRNP70, SNRPA1, SNRPB, SNRPD1, SNRPD2, SNRPF, SNU13, SNW1, SPC24, SPC25, SPDL1, SRBD1, SRP19, SRP54, SRSF1, SRSF2, SRSF3, SRSF7, SS18L2, SSU72, STX18, STX5, SUPT16H, SUPT5H, SUPT6H, TAF6, TANGO6, TARS1, TCP1, THOC2, THOC3, THOC5, TICRR, TIMELESS, TNPO3, TONSL, TOP2A, TOP3A, TOPBP1, TPX2, TRAPPC3, TRAPPC8, TRMT112, TRNT1, TSG101, TSR2, TTC27, TUBA1B, TUBB, TUBG1, TUBGCP2, TUBGCP3, TUBGCP4, TUT1, TXNL4A, U2AF1, U2AF2, U2SURP, UBA1, UBA52, UBE2I, UBL5, UBR4, UBTF, UFD1, UPF2, URI1, USP39, USP5, UTP15, UTP20, UTP4, VARS1, VCP, VIRMA, VPS25, VPS28, WARS1, WDHD1, WDR3, WDR33, WDR43, WDR74, WDR75, WEE1, XAB2, XPO1, XRCC6, YARS1, YJU2, YKT6, YRDC, ZBTB11, ZMAT2, ZNF207, ZNHIT2

Column: 13058_2026_2335_MOESM2_ESM.xlsx-E3-A_total_of_1_244_human_E3_ubiquitin_ligases_were_retrieved_from_the_UniProt_database
Genes (1240): ABCD3, ACLY, ACO1, ADRM1, AGER, AGO1, AGO2, AGO3, AGO4, AICDA, AKIRIN2, AKT1, ALDH2, AMBRA1, AMER1, AMFR, ANAPC1, ANAPC10, ANAPC11, ANAPC13, ANAPC15, ANAPC16, ANAPC2, ANAPC4, ANAPC5, ANAPC7, ANKIB1, ANKRD9, APBB1, APEX2, APOBEC3F, APOBEC3G, APOBEC3H, APPBP2, AREL1, ARHGEF11, ARIH1, ARIH2, ARK2C, ARK2N, ARMC8, ARRB1, ARRB2, ARRDC3, ARRDC4, ASB1, ASB10, ASB11, ASB12, ASB13, ASB14, ASB15, ASB16, ASB17, ASB18, ASB2, ASB3, ASB4, ASB5, ASB6, ASB7, ASB8, ASB9, ATG3, ATG5, ATM, ATP5PO, ATP6V0C, ATXN3, AURKA, AURKB, AXIN1, AXIN2, BABAM2, BAG3, BAG6, BAP1, BARD1, BAX, BCL10, BCL2L1, BECN1, BFAR, BIRC2, BIRC3, BIRC5, BIRC6, BIRC7, BLZF1, BMAL1, BMI1, BNIP1, BOK, BRAF, BRAP, BRCA1, BRCA2, BRCC3, BRMS1, BSPRY, BST2, BTBD1, BTBD6, BTRC, C10orf90, CABIN1, CACYBP, CALM1, CALM2, CALM3, CAMK1, CAND1, CAND2, CARM1, CASC3, CASP3, CASP6, CASP7, CASP9, CASR, CAV3, CBFB, CBL, CBLB, CBLC, CBLL1, CBLL2, CBX4, CCDC22, CCDC50, CCNB1, CCNB1IP1, CCND1, CCND3, CCNF, CD151, CD86, CDC16, CDC23, CDC26, CDC27, CDC34, CDC6, CDC73, CDK5R1, CDK5RAP3, CDKN1A, CDKN1B, CDT1, CEBPA, CENATAC, CEP131, CEP68, CFTR, CGAS, CHD3, CHEK1, CHEK2, CHFR, CHUK, CISH, CKB, CLDN8, CLU, CMYA5, CNOT4, COMMD1, COMMD10, COMMD2, COMMD3, COMMD4, COMMD5, COMMD6, COMMD7, COMMD8, COMMD9, COP1, COPS2, COPS3, COPS4, COPS5, COPS6, COPS7A, COPS7B, COPS8, COPS9, COQ9, CORO7, COX5A, COX8A, CPEB3, CRBN, CREB3L1, CREB3L2, CRY1, CS, CSNK1D, CSNK2A1, CTNNB1, CTR9, CUL1, CUL2, CUL3, CUL4A, CUL4B, CUL5, CUL7, CUL9, CXCR4, CYLD, CYTH1, DAB1, DAPK1, DAXX, DAZAP2, DBT, DCAF1, DCAF10, DCAF11, DCAF12, DCAF12L1, DCAF12L2, DCAF13, DCAF15, DCAF16, DCAF17, DCAF4, DCAF4L1, DCAF4L2, DCAF5, DCAF6, DCAF7, DCAF8, DCAF8L1, DCAF8L2, DCST1, DCUN1D1, DCUN1D2, DCUN1D3, DCUN1D4, DCUN1D5, DDA1, DDB1, DDB2, DDIT4, DDRGK1, DDX41, DELE1, DEPTOR, DERL1, DET1, DIABLO, DIO2, DISC1, DMD, DNM1L, DNMT1, DRD4, DRP2, DTL, DTNA, DTNB, DTNBP1, DTX1, DTX2, DTX3, DTX3L, DTX4, DUSP22, DYRK2, DYTN, DZIP3, E2F1, E4F1, EEF1A1, EGFR, EGR2, EIF2AK1, EIF4E2, ELL, ELL2, ELOB, ELOC, ENC1, ENTREP1, EPHB2, EPM2A, EPOR, EPS15, EPS8, ERBB4, ERCC8, ERGIC1, ERGIC2, ERGIC3, ERMAP, ETF1, EZH2, FANCI, FANCL, FBH1, FBXL12, FBXL13, FBXL14, FBXL15, FBXL16, FBXL17, FBXL18, FBXL19, FBXL2, FBXL20, FBXL22, FBXL3, FBXL4, FBXL5, FBXL6, FBXL7, FBXL8, FBXO10, FBXO11, FBXO15, FBXO16, FBXO17, FBXO2, FBXO21, FBXO22, FBXO24, FBXO25, FBXO27, FBXO28, FBXO3, FBXO30, FBXO31, FBXO32, FBXO33, FBXO34, FBXO36, FBXO38, FBXO39, FBXO4, FBXO40, FBXO41, FBXO42, FBXO43, FBXO44, FBXO45, FBXO46, FBXO47, FBXO5, FBXO6, FBXO7, FBXO8, FBXO9, FBXW10, FBXW11, FBXW12, FBXW2, FBXW4, FBXW5, FBXW7, FBXW8, FBXW9, FEM1A, FEM1B, FEM1C, FLNA, FLNB, FLT3, FNDC3A, FNDC3B, FOXF2, FSD1, FSD1L, FSD2, FYN, FZD5, FZR1, G2E3, GABARAP, GAN, GAPDH, GBP1, GCN1, GCSAM, GGA1, GHR, GID4, GID8, GLMN, GLUL, GMCL2, GNL3L, GOPC, GPS1, H2AC1, H2AC11, H2AC12, H2AC13, H2AC14, H2AC15, H2AC16, H2AC17, H2AC18, H2AC19, H2AC20, H2AC21, H2AC25, H2AC4, H2AC6, H2AC7, H2AC8, H2AX, H2BC1, H2BC10, H2BC11, H2BC12, H2BC12L, H2BC13, H2BC14, H2BC15, H2BC17, H2BC18, H2BC21, H2BC26, H2BC3, H2BC4, H2BC5, H2BC6, H2BC7, H2BC8, H2BC9, HACE1, HAPSTR1, HBP1, HDAC1, HDAC3, HDAC6, HECTD1, HECTD2, HECTD3, HECTD4, HECW1, HECW2, HERC1, HERC2, HERC3, HERC4, HERC5, HERC6, HES1, HGS, HIF1A, HIF3A, HINT1, HIPK2, HIVEP3, HLTF, HM13, HP, HRAS, HSP90AA1, HSPA8, HTRA2, HUWE1, ICAM1, IFIH1, IFNAR1, IGF1R, IKBKB, IKBKE, IKBKG, IL10RA, IL17A, ILF2, INAVA, IRAK1, IRAK4, IREB2, IRF2BP1, IRF2BPL, IRF3, IRF7, IRF9, IRS1, ISG15, ISL1, ITCH, ITGA2B, IVNS1ABP, JADE2, JAK2, JUNB, KATNA1, KBTBD13, KBTBD2, KBTBD3, KBTBD4, KBTBD6, KBTBD7, KBTBD8, KCMF1, KCTD10, KCTD11, KCTD13, KCTD17, KCTD21, KCTD5, KCTD6, KCTD9, KDM2A, KDM2B, KDM4A, KEAP1, KLF2, KLF4, KLHDC1, KLHDC10, KLHDC2, KLHDC3, KLHL1, KLHL10, KLHL11, KLHL12, KLHL13, KLHL14, KLHL15, KLHL17, KLHL18, KLHL2, KLHL20, KLHL21, KLHL22, KLHL23, KLHL24, KLHL25, KLHL26, KLHL27, KLHL28, KLHL29, KLHL3, KLHL30, KLHL31, KLHL32, KLHL34, KLHL35, KLHL36, KLHL38, KLHL4, KLHL40, KLHL41, KLHL42, KLHL5, KLHL6, KLHL7, KLHL8, KLHL9, KRAS, KRT14, L3MBTL3, LAPTM5, LEO1, LMAN1, LMBR1L, LMO7, LNX1, LRP8, LRR1, LRRC41, LRRK2, LRSAM1, LRWD1, LTN1, LZTR1, MACROH2A1, MAEA, MAGEA2, MAGEA2B, MAGEA3, MAGEA6, MAGEB18, MAGEB2, MAGEC2, MAGED1, MAGED4, MAGED4B, MAGEE1, MAGEF1, MAGEL2, MAP3K1, MAPK14, MAPK7, MARCHF1, MARCHF10, MARCHF11, MARCHF2, MARCHF3, MARCHF4, MARCHF5, MARCHF6, MARCHF7, MARCHF8, MARCHF9, MAVS, MC1R, MC4R, MCL1, MCM7, MDM2, MDM4, MED8, MEFV, METTL27, MEX3C, MFN1, MFN2, MGRN1, MIB1, MIB2, MID1, MID2, MIOS, MKLN1, MKRN1, MKRN2, MKRN3, MPL, MRE11, MSL1, MSL2, MSRB1, MTA1, MUL1, MYC, MYCBP2, MYD88, MYLIP, MYO7A, N4BP1, NAB1, NAE1, NBN, NDFIP1, NDFIP2, NEDD4, NEDD4L, NEDD8, NEDD9, NEMF, NEURL1, NEURL1B, NEURL2, NEURL3, NEURL4, NF2, NFE2L2, NFKBIA, NHLRC1, NHLRC4, NIPSNAP1, NLK, NLRP12, NLRP3, NMNAT2, NOD1, NOSIP, NOTCH2, NPTXR, NR1D1, NRAS, NRBP1, NSMCE1, NSMCE3, NUP188, OBI1, OTUB1, PA2G4, PAF1, PAPPA, PAQR3, PARK7, PARP1, PARP9, PCBP2, PCGF1, PCGF2, PCGF3, PCGF5, PCGF6, PCM1, PCMTD1, PCMTD2, PCNA, PDZD4, PDZRN3, PDZRN4, PEF1, PELI1, PELI2, PELI3, PEX10, PEX12, PEX2, PEX5, PHF23, PHF7, PHIP, PIAS1, PIAS2, PIAS3, PIAS4, PIK3R1, PIN1, PINK1, PJA1, PJA2, PKN1, PLK4, PML, PMP22, POLD4, POLH, POLR2A, PPARA, PPARG, PPARGC1A, PPIL2, PPP1R11, PPP2R5B, PRAME, PRAMEF6, PRAMEF9, PRKCA, PRKDC, PRKN, PRMT1, PRPF19, PSMA1, PSMA2, PSMA3, PSMA4, PSMA5, PSMA6, PSMA7, PSMB1, PSMB2, PSMB3, PSMB4, PSMB5, PSMB6, PSMB7, PSMC1, PSMC2, PSMC3, PSMC4, PSMC5, PSMC6, PSMD1, PSMD11, PSMD12, PSMD13, PSMD14, PSMD2, PSMD3, PSMD6, PSMD7, PSMD8, PTEN, PTPN14, PYCARD, RAB40A, RAB40AL, RAB40B, RAB40C, RAC1, RAD18, RAD51, RAG1, RANBP10, RANBP2, RANBP9, RANGAP1, RAP2A, RB1CC1, RBBP6, RBBP8, RBCK1, RBM6, RBX1, RC3H1, RC3H2, RCHY1, RELA, RFFL, RFPL1, RFPL2, RFPL3, RFPL4A, RFPL4AL1, RFPL4B, RFWD3, RHOA, RIGI, RING1, RIPK1, RIPK2, RLIM, RMND5A, RMND5B, RNF10, RNF103, RNF11, RNF111, RNF112, RNF113A, RNF114, RNF115, RNF121, RNF122, RNF123, RNF125, RNF126, RNF128, RNF13, RNF130, RNF133, RNF135, RNF138, RNF139, RNF14, RNF144A, RNF144B, RNF145, RNF146, RNF148, RNF149, RNF150, RNF151, RNF152, RNF157, RNF166, RNF167, RNF168, RNF169, RNF170, RNF180, RNF181, RNF182, RNF183, RNF185, RNF186, RNF187, RNF19A, RNF19B, RNF2, RNF20, RNF208, RNF212B, RNF213, RNF215, RNF216, RNF217, RNF220, RNF223, RNF225, RNF227, RNF228, RNF25, RNF26, RNF31, RNF34, RNF38, RNF39, RNF4, RNF40, RNF41, RNF43, RNF5, RNF6, RNF7, RNF8, RNFT1, RNFT2, RORA, RPA2, RPL12, RPLP0, RPLP1, RPS10, RPS13, RPS2, RPS20, RPS27A, RPS3, RPS6KA1, RPS6KA5, RPS6KB1, RPTOR, RRAGA, RRM2, RSAD2, RTF1, SAMHD1, SASS6, SCAMP3, SEC13, SEC16A, SEC31A, SEC31B, SEH1L, SELENOS, SEM1, SEPTIN4, SERPINA1, SESN2, SFN, SGK1, SGTA, SH3BGRL, SH3RF1, SH3RF2, SH3RF3, SHARPIN, SHPRH, SIAH1, SIAH2, SIAH3, SIL1, SIRT7, SKIC8, SKP1, SKP2, SLFN11, SMAD1, SMAD3, SMAD4, SMAD5, SMAD6, SMAD7, SMURF1, SMURF2, SNX18, SNX9, SOCS1, SOCS2, SOCS3, SOCS4, SOCS5, SOCS6, SOCS7, SOX2, SPART, SPHK1, SPOP, SPOPL, SPRTN, SPRYD4, SPSB1, SPSB2, SPSB3, SPSB4, SQLE, SQSTM1, SRC, STAM, STAMBPL1, STAT1, STAT2, STUB1, STX6, STYX, SUMO1, SUMO2, SUMO3, SUV39H1, SUV39H2, SV2A, SV2B, SV2C, SYNCRIP, SYVN1, TAB1, TAB2, TAB3, TAX1BP1, TBC1D3, TBC1D3B, TBC1D3C, TBC1D3D, TBC1D3E, TBC1D3F, TBC1D3G, TBC1D3H, TBC1D3I, TBC1D3K, TBC1D3L, TBK1, TBL1X, TBL1XR1, TBL1Y, TCEA1, TCF25, TCF3, TCHP, TERT, TET1, TET2, TET3, TGFB1I1, TGFBR1, THOC1, TIAM1, TIFA, TIPE2, TLE3, TLR2, TLR3, TMBIM6, TMEM129, TMEM270, TNFAIP1, TNFAIP3, TNFRSF14, TNIP1, TNK2, TNKS, TNKS2, TNS4, TOPORS, TP53, TP63, TP73, TRAF1, TRAF2, TRAF3, TRAF3IP2, TRAF4, TRAF6, TRAF7, TRAIP, TRIB1, TRIB2, TRIM10, TRIM11, TRIM13, TRIM14, TRIM15, TRIM16, TRIM17, TRIM2, TRIM21, TRIM22, TRIM23, TRIM24, TRIM25, TRIM26, TRIM27, TRIM28, TRIM3, TRIM31, TRIM32, TRIM33, TRIM34, TRIM35, TRIM36, TRIM37, TRIM38, TRIM39, TRIM4, TRIM40, TRIM41, TRIM42, TRIM43, TRIM43B, TRIM44, TRIM45, TRIM46, TRIM47, TRIM48, TRIM49, TRIM49B, TRIM49C, TRIM49D1, TRIM49D2, TRIM5, TRIM50, TRIM51, TRIM51G, TRIM52, TRIM54, TRIM55, TRIM56, TRIM58, TRIM59, TRIM6, TRIM60, TRIM61, TRIM62, TRIM63, TRIM64, TRIM64B, TRIM64C, TRIM65, TRIM67, TRIM68, TRIM69, TRIM7, TRIM71, TRIM72, TRIM73, TRIM74, TRIM75, TRIM77, TRIM8, TRIM9, TRIML1, TRIML2, TRIOBP, TRIP12, TRPC4AP, TSC1, TSC2, TSG101, TSPAN17, TTC3, TTC5, TULP4, TXN, UBA52, UBAC1, UBAC2, UBB, UBC, UBE2A, UBE2B, UBE2C, UBE2D1, UBE2D2, UBE2D3, UBE2E1, UBE2E2, UBE2E3, UBE2F, UBE2G1, UBE2H, UBE2I, UBE2J1, UBE2J2, UBE2K, UBE2L3, UBE2L6, UBE2M, UBE2N, UBE2O, UBE2Q1, UBE2Q2, UBE2R2, UBE2S, UBE2T, UBE2U, UBE2V1, UBE2V2, UBE2W, UBE2Z, UBE3A, UBE3B, UBE3C, UBE3D, UBE4A, UBE4B, UBOX5, UBR1, UBR2, UBR3, UBR4, UBR5, UBR7, UBXN1, UBXN2A, UCHL1, UFC1, UFL1, UFM1, UFSP2, UHRF1, UHRF2, UNKL, USP10, USP15, USP33, USP35, USP36, USP38, USP7, USP9X, UTRN, UXT, VCP, VHL, VHLL, VLDLR, VPS35, WASHC1, WDFY3, WDR24, WDR26, WDR59, WDR5B, WDR77, WDTC1, WNK4, WRNIP1, WSB1, WSB2, WWP1, WWP2, XIAP, XRCC5, YAP1, YPEL5, ZAP70, ZBED1, ZBTB16, ZBTB17, ZBTB35, ZDHHC6, ZER1, ZFHX3, ZFP91, ZNF451, ZNF598, ZNF653, ZNF692, ZNRF1, ZNRF2, ZNRF3, ZNRF4, ZSWIM2, ZSWIM8, ZYG11A, ZYG11B

Column: 13058_2026_2335_MOESM2_ESM.xlsx-CDGs-Screened_E3_ubiquitin_ligase-associated_cancer_dependency_genes_CDGs
Genes (85): ANAPC1, ANAPC10, ANAPC11, ANAPC2, ANAPC4, ANAPC5, ARIH1, ATP6V0C, AURKA, AURKB, BIRC5, CDC16, CDC23, CDC27, CDC6, CDC73, CDT1, CENATAC, CHEK1, COPS2, COPS5, COPS6, DDB1, DDX41, DTL, ETF1, FBXO5, H2AC15, H2BC11, H2BC4, H2BC6, LRR1, MCM7, MYC, NEDD8, PCNA, PPIL2, PRPF19, PSMA1, PSMA2, PSMA3, PSMA4, PSMA5, PSMA6, PSMA7, PSMB1, PSMB2, PSMB3, PSMB4, PSMB5, PSMB6, PSMB7, PSMC1, PSMC2, PSMC3, PSMC4, PSMC5, PSMC6, PSMD1, PSMD11, PSMD12, PSMD14, PSMD2, PSMD3, PSMD6, PSMD7, RAD51, RANGAP1, RBX1, RPA2, RPL12, RPLP0, RPLP1, RPS13, RPS20, RPS27A, RPS3, RRM2, SEC13, SKP1, TSG101, UBA52, UBE2I, UBR4, VCP
